Paper: PMC4229106
Source: Rummagene, which extracts columns of genes from supplementary tables. Genes are given as human symbols even where the study used another organism, and not in the table's order.

Column: pone.0090683.pdf-2-GeneSymbol
Genes (10): MMP14, MMP24, MMP3, MMP12, TIMP1, TLR4, IL6, IL11, IL17B, MMP28
